Paper: PMC8178267
Gene lists read by software from the paper's tables and supplementary files (Rummagene). Names were converted to human gene symbols, whatever the organism studied; row order is not kept.

Column: JCMM-25-5138-s001.docx-0-Target_Gene
Caption: of genes involved in osteogenic, adipogenic and chondrogenic differentiation (For more details, see Table **S1**)  Supplementary Material  Click here for additional data file
Genes (7): COL2A1 SOX9 RUNX2 BMP2 LPL TLR4 FABP4
